Paper: PMC11018525
Source: Rummagene, which extracts columns of genes from supplementary tables. Genes are given as human symbols even where the study used another organism, and not in the table's order.

Column: 41588_2024_1689_MOESM2_ESM.xlsx-SuppTbl2-Unnamed_4
Genes (127): ABLIM1, ACSL1, ALOX5, AOAH, APBA2, APLP2, ARHGAP24, ARL4C, ATP2B1, AUTS2, BACH1, BCL11B, BCL2, CAMK4, CD247, CD36, CD3G, CD6, CD69, CD7, CD74, CD83, CD8A, CD96, CDK14, CIITA, CLEC7A, CSF3R, CYRIA, DENND1A, DMXL2, FGD2, FGD4, FOS, GAB2, GAS7, GRAP2, GSAP, HCK, HLA-DMB, HLA-DPA1, HLA-DPB1, HLA-DQA1, HLA-DQB1, HLA-DRA, HLA-DRB1, IL32, IL7R, INPP4B, IRAK3, IRF8, ITGA6, ITK, JAZF1, KLF12, KLF4, KLRK1, KYNU, LEF1, LILRB1, LRRK2, LYN, LYST, MAML3, MARCKS, MCTP1, MEF2C, MLLT3, MS4A6A, MTSS1, NAMPT, NCALD, NELL2, NR3C2, OXNAD1, PDE3B, PID1, PIK3AP1, PLXDC2, PRKCA, PRKCH, PRKCQ, RAB31, RASGRF2, RASGRP1, RBM47, RCAN3, RGCC, RHOH, RORA, RPL13A, RPL3, SAT1, SCML4, SERINC5, SESTD1, SIPA1L1, SKAP1, SKAP2, SLC11A1, SLC2A3, SLC8A1, SLFN12L, STAT4, STX11, SULF2, SYK, TBC1D9, TBXAS1, TC2N, TCF4, TCF7, TCF7L2, THEMIS, TNFAIP2, TNFAIP3, TNIK, TNS3, TRABD2A, TSHZ2, TTC7A, TYMP, UBE2E2, VCAN, WARS1, WDFY4, ZEB2

Column: 41588_2024_1689_MOESM2_ESM.xlsx-SuppTbl4-Unnamed_6
Genes (556): ABHD2, ABHD6, ABI3, ABLIM2, ABTB3, ACER3, ACSL1, ACVR1C, ADAM19, ADAP2, ADARB1, ADCY5, ADGRE5, ADGRL2, AGBL4, AGR2, AHR, AIM2, AKAP6, AKT3, ALDH2, ANK3, ANKH, APOBEC3C, APOBEC3G, ARAP2, ARHGAP10, ARHGAP26, ARHGAP42, ARID3A, ARID5B, ARL15, ASAP2, ASTN2, ATP10A, ATP11A, ATP1B3, ATP2B1, ATP6V0A1, ATP6V1B2, ATRN, ATXN1, AUTS2, B4GALT1, BACH2, BCL11A, BCL2, BCL2A1, BCL6, BID, BLVRA, BMP2K, BMP6, BMPR1B, BNC2, BNIP3L, BTG2, CA10, CACNA1D, CADPS2, CALD1, CALN1, CAMK1D, CAMK4, CARD11, CASR, CCDC200, CCND3, CCR1, CCR7, CD164, CD247, CD28, CD300E, CD6, CD68, CD9, CDC14A, CDK6, CEBPB, CEBPD, CFAP61, CFD, CHST9, CHSY1, CIITA, CLIC4, CLMN, CLU, CMIP, CNKSR3, CNTN4, CNTN5, COL21A1, COL4A4, COL6A2, CPEB3, CPEB4, CR1, CREB5, CRIM1, CRYBG1, CSF1R, CSF3R, CST3, CTBP2, CTSH, CTSS, CTSW, CTSZ, CUL1, DACH1, DCC, DENND3, DGKB, DGKG, DHX57, DIPK1A, DLC1, DLGAP1, DLK1, DNAAF9, DPYD, DRC8, DSCAM, DSP, DUSP1, DUSP16, DUSP6, ECE1, EEF1A2, EFNA5, EIF2AK4, EIF4G3, ELAPOR1, ELF3, ELMO1, ELN, EML6, ENPP1, EPAS1, EPB41L3, ERBB4, ESR1, ESR2, ESRRG, ETS2, ETV1, ETV6, EVI5, EYA4, FARP2, FBXO32, FCAR, FCER1G, FCGR2A, FCGR3A, FCHSD2, FER, FEZ2, FFAR4, FGD2, FGD4, FGL2, FIGN, FKBP15, FNDC3B, FOS, FOSB, FOXK2, FOXN2, FOXO1, FOXO3, FPR1, FRMD4A, FRMD4B, FSHB, FSIP1, FTH1, GABARAP, GATA2, GATA3, GBP1, GBP2, GCNT2, GHRHR, GLIS3, GMDS, GNB5, GNLY, GNS, GPC5, GPC6, GPCPD1, GPRIN3, GPX3, GRB10, GREB1L, GRK4, GRN, GSAP, HDAC9, HEG1, HERPUD1, HES1, HIP1, HIVEP1, HK3, HOMER1, HS6ST3, HSH2D, HSPG2, HYCC1, ICOS, IFI6, IFIH1, IFIT2, IFIT3, IFITM3, IGF1R, IKZF3, IL1R1, IL20RA, IL32, IL6ST, INPP4B, INSL6, INSR, IPCEF1, IPMK, IRF1, IRF7, IRF8, IRS2, ITGA4, ITGAM, ITGAX, ITPR1, JADE1, JAK2, JARID2, JAZF1, JDP2, KATNIP, KCNAB1, KCNB2, KCNJ6, KCTD1, KIAA0513, KIAA1958, KLF12, KLF5, KLF6, KLHL29, KRT8, KSR1, L3MBTL3, LCORL, LDLR, LEF1, LGALS1, LGALS9, LHB, LILRA5, LILRB1, LILRB2, LILRB3, LMNA, LMO2, LMO3, LPAR1, LPCAT2, LPP, LRCH1, LRIG1, LRMDA, LRP1, LRP1B, LRRC25, LRRK1, LTBP1, LY6H, LY86, LYN, LYST, LYZ, MAN1A1, MAN1C1, MAP3K5, MAP4K4, MBOAT7, MCC, MECOM, MEF2A, MEF2C, MGAT5, MIDN, MSRA, MTCH1, MVB12B, MYO1F, MYOF, NAV2, NCEH1, NCOA7, NEK10, NELFCD, NF1, NFIA, NFIB, NFIL3, NFKBIA, NFKBIZ, NLGN1, NLRP3, NOSTRIN, NR3C1, NR3C2, NR4A1, NR5A2, NR6A1, NRIP1, NSMCE2, NT5C2, NTNG1, NUCKS1, OPN3, OSBPL5, OSCAR, P2RX1, P2RX7, PALM2AKAP2, PAM, PAPPA, PARD3B, PARP8, PARVA, PARVB, PCBP3, PCP4L1, PCSK5, PCSK6, PDE10A, PDE3A, PDE3B, PDE4D, PDE7B, PDE8B, PDE9A, PDGFD, PDZD2, PDZRN3, PEAK1, PECAM1, PEG10, PFDN2, PGBD5, PHACTR2, PIK3R1, PILRA, PIP5K1B, PITPNA, PKIA, PLAGL1, PLAUR, PLBD1, PLCL2, PLD1, PLEK, PLPP3, PLXNA2, PLXNB2, PLXNC1, POMC, POU1F1, POU2F2, PPARGC1A, PPCDC, PPP2R5A, PRAM1, PRDM16, PRELID3B, PRICKLE2, PRKCA, PRKCD, PRKCE, PRKCQ, PRL, PROX1, PSMA1, PTK2, PTPN12, PTPN13, PTPN14, PTPN3, PTPRD, PTPRK, PYCARD, PYGB, QKI, QTMAN, RAB31, RAB3C, RAD51B, RARB, RASAL2, RASD1, RBMS3, RBPMS, RCOR1, RDH10, RELB, RIC1, RIN2, RIN3, RNF175, RNF24, ROR2, RORA, RPL13A, RPL3, RPLP0, RPS27, RPS6KA2, RRAS2, RRBP1, RRP12, RUNX1, RXRA, RXRG, S100A10, S100A11, S100A12, S100A6, S100A8, S100A9, SAMD3, SASH1, SBF2, SCFD2, SCML4, SCO2, SDK1, SEC22A, SECTM1, SEMA6D, SERINC3, SERPINF1, SESN1, SESN3, SETBP1, SH3BGRL3, SHC1, SHROOM3, SIDT1, SKAP1, SKAP2, SLC11A1, SLC24A4, SLC2A6, SLC2A9, SLC31A2, SLC39A8, SLC43A2, SLC4A4, SLC4A7, SLC7A7, SLC8A1, SLIT1, SMURF1, SNED1, SNX10, SORCS3, SPECC1, SPI1, SPIDR, SPSB1, SPSB4, SPTBN1, SRBD1, ST6GAL1, STAT1, STIMATE, SUFU, SULF2, SUMF1, SUSD1, SWAP70, SYN2, SYNE1, SYNE2, SYT16, SYT5, TBK1, TC2N, TCF4, TCF7, TCF7L2, TENT5C, TET2, TEX14, TFDP2, TFRC, TGFBR3, TGFBR3L, THRB, THSD4, TIPARP, TLE4, TLN2, TMEM131L, TMEM176B, TNFAIP2, TNFAIP8, TNFRSF10B, TNFSF10, TNFSF13, TNFSF13B, TNRC18, TOX, TOX3, TRABD2B, TRPM3, TRPS1, TTYH3, TUBA1A, TXNDC11, TXNIP, TYMP, UBE2D1, UGGT2, UST, UTRN, VAV2, VAV3, VCL, VWA5B1, WARS1, WLS, WSB1, WWTR1, YBX3, YPEL2, ZBTB7C, ZCWPW1, ZDHHC14, ZFHX3, ZFP36L1, ZMIZ1, ZNF189, ZNF331, ZNF521, ZNF536, ZNF608, ZNF710, ZNF804A

Column: 41588_2024_1689_MOESM2_ESM.xlsx-SuppTbl7-Unnamed_5
Genes (1125): ABCC4, ABCC8, ABHD12, ABHD2, ABHD5, ABI3, ABL1, ABL2, ACACA, ACSL1, ACTB, ACTG1, ACVR2A, ACYP2, ADAM19, ADAMTS17, ADAP2, ADARB2, ADGRB3, ADGRE2, ADGRE5, ADIPOR2, ADK, AFF3, AFG1L, AGBL4, AGPAT3, AGTPBP1, AHCYL2, AHI1, AHNAK, AIF1, AK5, AK9, AKAP6, ALCAM, ALDH1L1, ALG14, ALK, ALKAL2, ALPK1, AMN1, AMOTL1, AMZ1, ANKAR, ANKH, ANKMY1, ANKRD26, ANO10, ANXA1, ANXA2, ANXA3, ANXA4, ANXA5, APBA2, APBB2, APLF, APLP2, ARAP2, ARHGAP24, ARHGAP26, ARHGAP31, ARHGEF11, ARHGEF26, ARHGEF38, ARHGEF4, ARID3A, ARID5B, ARMC9, ARPC5L, ARRB1, ARSK, ASAP1, ASCC1, ASCC2, ASPH, ASRGL1, ASXL3, ATF1, ATF3, ATF6, ATG10, ATP10A, ATP11A, ATP13A3, ATP2B1, ATP5MC1, ATP6V0A1, ATP6V1A, ATP8B1, ATP8B4, ATRN, ATXN1, ATXN7L1, AUTS2, AVEN, B3GALNT2, B4GALT1, BACH1, BAZ2B, BBS9, BCAR3, BCAS2, BCAT1, BCKDHB, BCL11A, BCL2L11, BCL7C, BHLHE40, BICC1, BIRC3, BMP2K, BMPR2, BNIP3L, BTG2, BZW1, C1orf21, C5AR1, CAB39, CACHD1, CACNA1A, CACNA1D, CACNA2D4, CALD1, CALM1, CALR, CAMK1D, CAMSAP1, CAMSAP2, CAPG, CARMIL1, CATSPERE, CBFA2T2, CCDC112, CCDC125, CCDC146, CCDC178, CCDC18, CCDC200, CCDC88A, CCL28, CCL5, CCM2, CCND3, CCNYL1, CCR1, CCR7, CD14, CD164, CD247, CD27, CD300A, CD300E, CD302, CD3G, CD79B, CD86, CD8A, CD8B, CD9, CDC14A, CDCP1, CDH18, CDK14, CDK19, CEBPB, CEBPD, CFAP221, CFD, CGA, CHGB, CHPT1, CHST11, CHST15, CHSY1, CIITA, CISH, CLDN7, CLIC4, CLIP2, CLIP4, CLMN, CLPSL1, CLU, CLVS1, CLYBL, CMIP, CMSS1, CMTM8, CNN3, CNNM2, CNR1, COL4A4, COL6A2, COMMD1, CORO1C, COTL1, CPB1, CPD, CPNE4, CPVL, CRACD, CRACDL, CREB5, CREG1, CRIM1, CRIP1, CRPPA, CSF3R, CSGALNACT2, CST3, CST7, CSTPP1, CTNNAL1, CTSB, CTSH, CTSS, CTSW, CTTNBP2NL, CUTA, CYB5R4, CYRIA, CYSTM1, DAB1, DAPK1, DAPP1, DCAF10, DCAF6, DCDC2, DDAH1, DDX60L, DENND3, DENND5A, DGKG, DGKI, DHRS3, DHRS7B, DHX57, DIPK1A, DIXDC1, DLC1, DLGAP1, DLGAP2, DLK1, DMXL2, DNAAF9, DNAH6, DNAJC1, DOCK4, DOCK5, DOCK8, DOK3, DOK6, DPH6, DPP6, DPYD, DRAP1, DRC8, DSE, DSP, DST, DSTYK, DTNA, DTNB, DTNBP1, DUSP1, DUSP10, DUSP16, DUSP6, DYNC2I1, DYSF, E2F3, EAF2, EEF1A1, EEF1A2, EEIG2, EEPD1, EFHD2, EGFR, EGLN1, EGR1, EHHADH, EIF1B, EIF2B3, EIF4G3, ELAPOR1, ELAVL3, ELF3, ELL2, ELMO1, ELMOD1, ELN, ELOVL7, EMILIN2, ENOX1, ENSA, ENTPD1, EPAS1, EPM2A, EPSTI1, ERCC1, ERN1, ERO1B, ERRFI1, ESR2, ETV6, EYS, EZH2, EZR, FADS1, FADS2, FAM107B, FAM117B, FAM135A, FAM161A, FAM168A, FAM222B, FAM228B, FAM241A, FAR1, FARP1, FARP2, FBXL5, FBXO10, FBXO22, FBXO28, FBXO33, FCAR, FCER1G, FCGR2A, FCGR3A, FCHSD2, FEZ2, FGD6, FGL2, FHAD1, FHIP1A, FHOD3, FILIP1L, FKBP11, FKBP15, FKBP5, FLNB, FMNL2, FNDC3B, FNTB, FOCAD, FOS, FOSB, FOSL2, FOXK2, FOXO3, FPR1, FRAS1, FRK, FRMD3, FRMD4A, FRMD4B, FRY, FSD1L, FTH1, FTL, GAB1, GAB2, GABARAP, GAL, GALM, GALNT10, GALR1, GAPDH, GAS7, GCH1, GCLC, GFOD1, GGCX, GLCCI1, GLRX, GLT1D1, GLUD1, GLUL, GMCL1, GMDS, GMNN, GNAL, GNAQ, GNB5, GNG5, GNG7, GNLY, GNPTAB, GPR155, GPRIN3, GRB10, GRHL2, GRIP1, GRK3, GRN, GSAP, GSN, GSTCD, GSTP1, GTF2IRD1, GULP1, GZMA, GZMM, H1-3, H2AZ1, H4C3, HAAO, HCK, HDAC5, HECTD1, HEG1, HERC5, HERC6, HERPUD1, HES1, HEYL, HFM1, HIF3A, HIP1, HIPK3, HIVEP3, HLA-A, HLA-B, HLA-C, HLA-DMA, HLA-DMB, HLA-DPA1, HLA-DPB1, HLA-DQA1, HLA-DQB1, HLA-DRA, HLA-DRB1, HLA-DRB5, HLCS, HNRNPLL, HS2ST1, HS6ST1, HSD17B12, HSH2D, HSP90AB1, HSPA1A, HSPA5, HSPB1, HSPG2, HYCC1, ICA1L, ID1, ID2, ID3, IDI1, IER3, IER5, IFFO2, IFI30, IFIT2, IFIT3, IFITM2, IFITM3, IFNGR2, IFNLR1, IFRD1, IGFBP2, IGFBP5, IGFBP7, IGSF9B, IKZF3, IL1RAP, IL32, IL4R, INPP1, INPP4A, INSR, INVS, IPCEF1, IPMK, IQGAP2, IRAK3, IRF1, IRF7, IRF8, ISCA1, ITGA4, ITGAM, ITGAV, ITGAX, ITGB1, ITGB3BP, ITK, ITPR1, ITPR2, ITSN1, JAKMIP2, JAM3, JARID2, JDP2, JMJD1C, JUN, JUNB, KALRN, KANK1, KAT2B, KAZN, KBTBD12, KCNJ6, KCNK6, KCNN2, KCNS3, KCTD1, KDM1B, KIAA1217, KIF13A, KLF7, KLHL20, KLHL29, KLHL32, KLHL5, KLHL8, KLRD1, KRT18, KRT8, KSR1, KYNU, L3MBTL4, LACTB, LAP3, LAPTM4B, LARP1B, LARS2, LDAH, LDLR, LEKR1, LGALS1, LGALS3, LHB, LHFPL5, LILRA5, LILRB2, LILRB3, LIMD1, LIN52, LLGL2, LMAN1, LMNA, LMO4, LMO7, LONRF1, LONRF2, LPAR3, LPAR6, LPCAT2, LRCH1, LRP1, LRRC1, LRRC25, LRRC8B, LRRC8D, LRRFIP1, LRRFIP2, LRRK1, LST1, LTB, LTBP1, LY6E, LY6H, LY86, LYN, LYRM4, LYST, LYZ, MAGI1, MAGI2, MAGI3, MAK, MAML2, MAML3, MAN1A1, MANBA, MAP3K20, MAP3K8, MAPK8, MARK4, MAST2, MAT2A, MBD2, MBD5, MBOAT1, MBP, MBTPS1, MCC, MCM9, MCOLN1, MCTP1, MDK, MECOM, MED12L, MED13L, MEGF9, MEIS1, MERTK, METRN, METTL25, MGAT5, MICAL2, MIDN, MLLT3, MMS22L, MOB1B, MPPED2, MPZL1, MRFAP1, MRPL1, MRPL33, MS4A6A, MS4A7, MT1X, MT2A, MTAP, MTCH1, MTSS1, MUC1, MVB12B, MX1, MX2, MXD1, MXI1, MYADM, MYBL1, MYDGF, MYH9, MYO1E, MYO1F, MYOF, MYRIP, NAV2, NBEAL1, NCAPD3, NCF2, NCK2, NCOA7, NDRG1, NEDD4L, NEDD9, NEK11, NEXN, NF1, NFAM1, NFIB, NFIL3, NFKBIZ, NFYA, NHSL1, NIBAN1, NIM1K, NIPAL1, NIPAL2, NISCH, NLRP12, NOS1AP, NPAS2, NPC2, NPHP4, NPTX2, NR4A1, NR4A2, NR6A1, NRG2, NRIP1, NSD2, NT5C2, NT5C3A, NT5DC1, NUCKS1, NUMB, NVL, OAS1, OGFRL1, OPA3, OPN3, OSBPL10, OSBPL5, OSCAR, OST4, OTOS, OTULINL, OXNAD1, P2RX1, P2RX7, PACSIN2, PAFAH2, PAK1, PALLD, PARM1, PARVA, PARVB, PATL2, PBX3, PBXIP1, PCBP3, PCNX4, PCP4L1, PCSK2, PCSK6, PDE4D, PDE5A, PDE6D, PDIA4, PDK4, PDZD2, PEAK1, PECAM1, PER2, PEX5L, PEX6, PFDN2, PFKFB3, PFN1, PGAP1, PGM1, PHACTR1, PHACTR2, PHACTR4, PHF10, PHF21A, PHTF2, PICALM, PIGL, PIGX, PIK3AP1, PIK3R3, PIP4K2A, PIP5K1B, PITPNA, PITPNC1, PKHD1, PKIB, PKIG, PLAC8, PLAGL1, PLCH1, PLD1, PLD3, PLEK, PLEKHA6, PLEKHA7, PLEKHA8, PLEKHO1, PLPP1, PLPP3, PLSCR4, PLXNA2, PLXNB2, POC1B, POU2F2, POU5F1, PPARGC1B, PPCDC, PPIB, PPM1E, PPM1L, PPP1R12B, PPP1R16B, PPP1R2, PPP2R2B, PPP2R3A, PPP2R5A, PPP4R4, PRAM1, PRDM16, PRELID2, PRF1, PRH1, PRICKLE2, PRKACB, PRKAG2, PRKCD, PRKCE, PRKD3, PRLR, PRR5, PSAP, PSEN1, PSMD13, PTAFR, PTPN12, PTPN13, PTPN22, PTPN3, PTPN9, PTPRE, PTPRN, PYCARD, PYGB, PYGL, PYHIN1, QKI, RAB11FIP1, RAB27A, RAB31, RABGEF1, RAD51B, RALA, RALGPS2, RAP1A, RAPGEF4, RAPGEF5, RASD1, RASSF8, RBM47, RCAN2, RCAN3, RCOR1, REEP1, RELB, RELL1, RFX2, RFX4, RHBDD1, RHOBTB3, RHOH, RHOQ, RIC1, RILPL2, RIN2, RIN3, RMND1, RNF115, RNF130, RNF144B, RNF157, RNF168, RNF217, RNF24, ROR1, ROR2, RPL13A, RPL3, RPS18, RPS27, RPS6KA2, RRBP1, RRM1, RRP12, RSPH3, RTN3, RTN4, RUFY3, RUNX2, RXRA, S100A10, S100A11, S100A12, S100A4, S100A6, S100A8, S100A9, S100Z, SAMD4A, SAMD9L, SAMSN1, SASH1, SCG2, SCGB2B2, SCIMP, SCLT1, SCMH1, SCO2, SCTR, SDF2L1, SDK1, SDK2, SEC11C, SEC24A, SEC61B, SEC61G, SECTM1, SEL1L3, SELENOS, SELENOW, SERAC1, SERINC3, SERINC5, SERPINA1, SERPINB1, SERPINB9, SERTAD2, SESN1, SESN3, SETBP1, SETD7, SEZ6L, SF3B5, SFXN5, SH2B3, SH3D19, SH3RF2, SH3YL1, SHROOM3, SIAH2, SIDT1, SIDT2, SIK3, SIMC1, SIPA1L3, SIRPB2, SKAP1, SKAP2, SLC10A7, SLC11A1, SLC17A5, SLC1A4, SLC22A15, SLC22A5, SLC24A4, SLC25A25, SLC25A33, SLC26A5, SLC2A13, SLC2A9, SLC31A2, SLC35E1, SLC38A9, SLC39A11, SLC40A1, SLC43A2, SLC44A3, SLC44A5, SLC7A7, SLC9B2, SLF1, SLIT1, SLIT3, SLPI, SMAD9, SMIM8, SMURF1, SMYD3, SNED1, SNTB2, SNTG2, SNU13, SNX10, SNX24, SOAT1, SOD2, SORBS2, SORT1, SOX5, SP140, SPAG17, SPATA6, SPECC1, SPI1, SPIDR, SPN, SPRED2, SPSB1, SPTBN1, SQSTM1, SREBF2, SRGAP2, SRGAP3, SRGN, SRSF5, SSBP2, SSC4D, SSX2IP, STARD13, STAT1, STAT2, STAT4, STOX2, STRN, STX11, STX12, SUB1, SUFU, SUGCT, SULF2, SUMF1, SUPT3H, SVIL, SYBU, SYK, SYNE2, SYNPO, SYT14, SYT16, SYT5, TANC1, TANGO6, TBC1D1, TBC1D2, TBC1D32, TBC1D8, TBK1, TC2N, TCAIM, TCF7, TEC, TESK2, TET2, TEX14, TFCP2, TFDP2, TFRC, TGFBI, TGFBR2, TGFBR3, THRB, THSD4, THSD7A, TIAM1, TIAM2, TIGAR, TIPARP, TLR4, TM4SF1, TMC2, TMCC1, TMEM120B, TMEM131L, TMEM135, TMEM156, TMEM170B, TMEM45A, TMEM51, TMOD1, TMSB10, TMT1A, TMTC2, TNFAIP3, TNFRSF10B, TNIK, TNRC18, TNS3, TOB1, TOM1, TOX, TPD52, TPD52L1, TPM3, TPST1, TRABD2A, TRAK1, TREM1, TRERF1, TRIM9, TRIO, TRMT11, TRPM3, TSC2, TSC22D2, TSPAN13, TSPEAR, TTBK2, TTC7A, TTN, TTYH3, TUBA1A, TUBA1B, TUBA1C, TUBB, TUT7, TXK, TXNDC11, TXNIP, TYMP, TYROBP, UBASH3B, UBE2J1, UBE4B, UBXN2A, UGDH, ULK4, UNC13A, UNC93B1, USF3, USP32, USP53, USP6NL, UTRN, VAMP5, VASH2, VASP, VAV2, VAV3, VCAN, VCL, VEPH1, VGF, VMP1, VOPP1, VPS37B, VPS45, WARS1, WDFY2, WDR19, WDR27, WDR35, WFDC2, WIPF1, WSB1, XAF1, XBP1, XRCC4, YBX3, YPEL2, ZCCHC2, ZDHHC14, ZFHX3, ZFP36L2, ZFYVE21, ZFYVE28, ZNF10, ZNF197, ZNF251, ZNF331, ZNF33B, ZNF438, ZNF608, ZNF611, ZNRF2, ZSWIM5

Column: 41588_2024_1689_MOESM2_ESM.xlsx-SuppTbl10-Supplementary_Table_10_Cluster_labels_for_genes_from_developing_human_cortex_multiome
Genes (1144): AASS, ABCA1, ABHD3, ABI1, ABLIM1, ABTB2, ACAT2, ACOT7, ACSL4, ACTB, ACTG1, ACTN1, ACTN2, ACTR3B, ACYP2, ADAMTS6, ADAMTSL1, ADAMTSL3, ADARB1, ADCY1, ADCY2, ADCY9, ADGRL2, ADGRL3, ADGRV1, AFF1, AFG1L, AGAP1, AHI1, AKAP12, ALCAM, AMPH, ANK3, ANKFN1, ANKH, ANKRD30BL, ANKRD44, ANKRD6, ANO4, ANO5, ANO6, ANTXR2, ANXA5, AP3S2, APBB2, APC, APLP2, APOLD1, ARAP2, ARF3, ARFGEF3, ARHGAP18, ARHGAP28, ARHGAP42, ARHGAP44, ARHGAP5, ARHGEF26, ARHGEF3, ARL6IP1, ARPP21, ARSB, ASCL1, ASTN2, ATAD2, ATF1, ATG10, ATG4C, ATP1A3, ATP1B1, ATP1B2, ATP2B1, ATP2B4, ATP5F1A, ATP5F1B, ATP5F1D, ATP5F1E, ATP5IF1, ATP5MC1, ATP5MC3, ATP5ME, ATP5MF, ATP5MK, ATP5PB, ATP5PD, ATP5PF, ATP6AP1, ATP6V0B, ATP6V0C, ATP6V1A, ATP8A2, ATRNL1, AVEN, B2M, B3GAT1, B3GAT2, B4GALT6, BAALC, BARD1, BBLN, BBX, BCAP31, BCAS2, BCKDHB, BCL11B, BCL2, BCL6, BEX2, BEX5, BICC1, BICDL1, BMP2K, BMPR1B, BNIP3, BOC, BRINP3, BTBD3, BTG2, C1orf122, C21orf58, C3orf70, C8orf34, CA12, CACHD1, CACNA1C, CACNA1D, CACNA1E, CACNB2, CACNB4, CADM1, CADM2, CADM3, CADPS, CALM1, CALM2, CALM3, CALN1, CALR, CAMK2B, CAMK2D, CAMKMT, CANX, CAPS2, CARMIL1, CASP3, CCBE1, CCDC30, CCNL1, CCNYL1, CCSER1, CD63, CD81, CDC14A, CDC14B, CDH10, CDH12, CDH13, CDH20, CDH4, CDH8, CDHR3, CDK14, CDK17, CDKL5, CDKN2D, CDO1, CDR2, CELF2, CELF4, CELSR1, CEMIP2, CENPF, CENPP, CEP112, CEP126, CEP128, CEP135, CEP83, CFAP161, CFAP210, CHD7, CHGB, CHL1, CHRDL1, CHST11, CHSY1, CHSY3, CKAP2, CKB, CLIC4, CLSTN1, CLTB, CLU, CMC1, CNIH3, CNKSR3, CNN3, CNTLN, CNTN1, CNTN3, CNTN4, CNTN5, CNTNAP2, CNTNAP3B, COL11A1, COL4A2, COL4A5, COMMD10, COPS9, COTL1, COX4I1, COX5A, COX5B, COX6A1, COX7A2, COX7B, COX8A, COXFA4, CPEB2, CPQ, CRADD, CRB1, CREB5, CREM, CRY1, CSMD1, CSMD2, CSMD3, CSPG5, CST3, CTNNA2, CTNNA3, CTNNB1, CTSB, CUX2, CXXC4, CYB5B, CYCS, CYP20A1, CYP51A1, CYP7B1, CYRIA, CYTH3, DAB1, DACH1, DAPK2, DBF4, DBI, DCC, DCLK2, DDAH1, DDT, DEAF1, DEGS1, DENND2B, DEPDC1B, DGKH, DGKI, DIAPH2, DIAPH3, DIO2, DIPK1A, DIPK2A, DLEU7, DLG2, DLGAP2, DLL3, DNA2, DNAJB1, DNAJC1, DNAJC6, DNER, DNM3, DOCK1, DOCK11, DOCK4, DOCK9, DOK5, DOK6, DPH6, DPP10, DPP6, DPY19L1, DPYD, DSCAM, DST, DSTN, DTNA, DTNBP1, DUSP10, DYNC1I1, DYNC2H1, DYNLRB1, E2F3, EDA, EDIL3, EEF1A2, EEF1B2, EEF1G, EEF2, EEIG2, EEPD1, EFNA5, EGFR, EGR1, EIF2AK3, ELAPOR2, ELL2, ELMO1, ELMOD1, ELOB, ELOVL2, ELOVL5, ELOVL6, ELP4, EML5, EML6, ENO1, ENO2, EOMES, EPB41L2, EPB41L3, EPB41L4A, EPHA6, EPHA7, EPM2A, EPN2, EPS8, ERBB4, ERBIN, ERC2, ESRRG, ETV1, ETV6, F3, FAAH2, FABP5, FABP7, FAM174B, FAM222B, FANCC, FANCI, FANCM, FAR2, FASN, FAT3, FBN2, FBXL17, FBXL2, FBXL7, FBXO28, FDFT1, FDPS, FGF12, FGF13, FGF14, FGFBP3, FGFR1, FGGY, FHIT, FHOD3, FIGN, FLRT2, FMN2, FNDC3B, FNIP2, FOS, FOSB, FOXP1, FOXP2, FRMD3, FRMD5, FRMPD4, FRRS1L, FRY, FSIP2, FSTL1, FSTL5, FTH1, FTL, FUT8, FUT9, FZD2, GAB1, GABBR2, GABPB1, GABRA2, GABRB1, GABRB2, GALNT10, GALNT13, GALNT18, GALNT7, GAN, GAP43, GAPDH, GAREM1, GAS2, GAS2L3, GAS7, GBE1, GEN1, GHITM, GKAP1, GLCCI1, GLDC, GLI2, GLI3, GLRA2, GLUD1, GLUL, GLYATL2, GNA13, GNAS, GNB4, GNG12, GNG3, GNG4, GPC5, GPC6, GPI, GPM6B, GPR156, GPR158, GPR39, GPSM2, GPX4, GRIA1, GRIA4, GRID1, GRID2, GRIK1, GRIK2, GRIN2B, GRIP1, GRM3, GRM5, GRM7, GSTCD, GSTP1, GTF2B, GUCY1A2, GUK1, GULP1, H1-0, H1-4, H2AZ1, H2AZ2, H4C3, HAGH, HCFC1R1, HCN1, HDAC9, HDX, HEATR5A, HEG1, HELB, HELLS, HES1, HIBADH, HIF1A, HINT1, HIP1, HK1, HLCS, HMGB1, HMGB2, HMGCR, HMGCS1, HMGN2, HOMER1, HS2ST1, HS6ST3, HSD17B12, HSP90AA1, HSP90AB1, HSP90B1, HSPA1A, HSPA1B, HSPA4L, HSPA5, HSPA8, HSPB1, HSPD1, HSPE1, HSPH1, ID2, ID4, IDI1, IDS, IER2, IFNGR1, IFT74, IGSF11, IKZF2, IL1RAPL1, IMMP2L, INA, INSIG1, INTU, IQCJ-SCHIP1, IQGAP2, ITGB8, ITM2B, ITM2C, ITPR1, ITPR2, ITPRID1, ITPRIP, JAK2, JAM3, JAZF1, JPH1, JUN, JUNB, KAT2B, KAZN, KCNB2, KCND2, KCND3, KCNH7, KCNH8, KCNIP4, KCNJ3, KCNJ6, KCNK10, KCNK2, KCNMA1, KCNMB2, KCNQ3, KCNQ5, KCTD16, KCTD8, KHDRBS2, KHDRBS3, KIAA0319, KIAA0825, KIAA1217, KIAA1958, KIF13A, KIF1A, KIF20B, KIF26B, KIF5A, KIF5C, KIRREL3, KITLG, KLF6, KLHL29, KLHL32, KLHL4, KNTC1, KPNA2, KYAT1, L1CAM, L3MBTL4, LAMA1, LANCL2, LATS2, LDB2, LDHA, LDHB, LDLR, LDLRAD3, LEPR, LGALS1, LHFPL2, LHFPL3, LHFPL4, LHFPL6, LIFR, LIMA1, LIMCH1, LIMS1, LIN54, LIN7A, LIN9, LMO3, LMO4, LMO7, LNPEP, LPL, LPP, LRFN5, LRGUK, LRIG1, LRIG3, LRP1B, LRRC3B, LRRC4C, LRRC8A, LRRTM3, LRRTM4, LSAMP, LTBP1, LUZP2, LY6H, LYPD6, MACROD2, MAGI1, MAGI2, MAGT1, MAML2, MAML3, MAMLD1, MAN1C1, MAN2A1, MANBA, MAP1B, MAP1LC3A, MAP1LC3B, MAP3K14, MAPK4, MARCKSL1, MASP1, MAST4, MB21D2, MBNL1, MCL1, MCTP1, MDGA2, MDH1, MDK, MED12L, MEF2C, MEGF10, MEIS1, METTL25, MFGE8, MFHAS1, MGAT4C, MGLL, MGST3, MID1, MIF, MIPOL1, MIS18BP1, MLC1, MMP16, MMS22L, MOB3B, MOXD1, MRC2, MRPL41, MSI2, MSMO1, MSN, MSRA, MTERF1, MTHFD1L, MTHFD2L, MXD1, MYL6, MYO10, MYO16, MYO1D, MYO1E, MYO5B, MYRIP, NAALADL2, NADK2, NALF1, NAMPT, NAPEPLD, NAPG, NAV3, NCALD, NCAM2, NCAN, NCAPG2, NCKAP5, NCOA7, NCS1, NDRG4, NDST3, NDUFA1, NDUFA11, NDUFA12, NDUFB2, NDUFB3, NDUFB8, NEBL, NECTIN3, NEDD4, NEDD9, NEFM, NEGR1, NEK11, NEK7, NELL1, NELL2, NEO1, NES, NFE2L2, NFIA, NFKB1, NKAIN2, NKAIN3, NLGN1, NMD3, NME2, NNAT, NOTCH2, NPAS3, NR6A1, NRCAM, NRG1, NRG3, NRN1, NRP1, NSG2, NSMCE2, NTN4, NTRK2, NUCKS1, NUP98, NYAP2, OAT, OAZ1, ODF2, OLFM1, OPCML, OPHN1, OPTN, OSBPL10, OSBPL1A, OSBPL3, OSBPL6, OST4, OXR1, P2RY14, P4HA1, PAG1, PALLD, PALM2AKAP2, PALMD, PALS1, PAM, PARD3, PARD3B, PARP8, PARVA, PAX6, PBX3, PCBD2, PCDH10, PCDH11X, PCDH7, PCDH9, PCGF5, PCLO, PCNA, PCSK1N, PCSK2, PCSK5, PDE1A, PDE1C, PDE3A, PDE3B, PDE4B, PDE8A, PDGFC, PDGFD, PDLIM3, PDLIM5, PDZD2, PEA15, PEAK1, PEBP1, PEG10, PEG3, PELI1, PELI2, PENK, PEX5L, PFKP, PHACTR2, PHLPP1, PHPT1, PID1, PIGK, PIK3CB, PIK3R1, PIN1, PIP4K2A, PITPNA, PKM, PKP4, PLCB4, PLCE1, PLCG2, PLCH1, PLCL1, PLEKHA7, PLEKHB2, PLEKHG1, PLPP1, PLPP3, PLXNA4, POLA1, POLR2L, PON2, POU3F1, PPFIA1, PPFIBP1, PPIA, PPM1K, PPP1R14C, PPP1R17, PPP2R1A, PPP2R5A, PPP3CA, PRC1, PRDM16, PRDX2, PRDX5, PREX2, PRIM2, PRKAG2, PRKAR1A, PRKCA, PRKCE, PRKD1, PRKG1, PRKG2, PRKN, PRMT9, PRR16, PRSS12, PSAP, PSAT1, PSMA7, PSMB6, PSMC5, PTN, PTPN13, PTPRD, PTPRE, PTPRG, PTPRJ, PTPRK, PTPRM, PTPRN2, PTPRZ1, PUDP, PUS7, QKI, R3HDM1, RAB3A, RAB3C, RAB3GAP2, RAB6B, RAD51B, RALGAPA2, RALYL, RANBP17, RAPGEF4, RASGEF1B, RASL10A, RASSF8, RCAN1, RCN1, REL, RFC3, RFTN2, RFX2, RFX4, RGS20, RGS7BP, RHEB, RHOQ, RIMS1, RIMS2, RIN2, RNF150, RNF182, RNF187, RNF217, ROBO1, ROR1, RORA, RORB, RPL41, RPLP1, RPS2, RTN1, RTTN, RUNDC3B, RUNX1T1, RYR2, SALL3, SAMD4A, SAT1, SATB2, SCD, SCFD2, SCG3, SCGB2B2, SCLT1, SCN2A, SCRG1, SDC2, SDHC, SDK1, SEL1L3, SELENOW, SEMA3A, SEMA3C, SEMA6A, SEMA6D, SERF2, SERINC5, SERPINE2, SERPINI1, SERTAD2, SEZ6L, SEZ6L2, SFMBT1, SFMBT2, SFRP1, SFXN5, SGCD, SGCZ, SGK1, SGK3, SGPP1, SH3BGRL3, SH3D19, SH3GL2, SH3GL3, SH3GLB1, SH3KBP1, SH3RF1, SHC3, SHISA9, SHLD2, SHROOM3, SIK3, SIPA1L1, SIPA1L2, SIRT2, SLC16A7, SLC1A1, SLC1A2, SLC1A3, SLC24A2, SLC24A3, SLC25A13, SLC25A3, SLC25A33, SLC25A4, SLC25A5, SLC2A13, SLC2A3, SLC35D4, SLC35F1, SLC39A11, SLC44A1, SLC44A5, SLC6A11, SLC8A1, SLC8A3, SLCO3A1, SLIT1, SLIT2, SLX4IP, SMAD9, SMAP2, SMARCD3, SMC2, SMC4, SMOC1, SMURF2, SNAP25, SNCA, SNN, SNRPN, SNTG1, SNTG2, SNX24, SNX30, SNX9, SOAT1, SOCS6, SOD1, SORCS3, SOX2, SOX6, SOX9, SPAG16, SPARC, SPATA13, SPATA6, SPATS2L, SPHKAP, SPINT2, SPOCK1, SPOPL, SPRED1, SPRY1, SPRY2, SQSTM1, SRBD1, SSTR2, ST6GALNAC3, ST6GALNAC5, STAT3, STIM1, STK17A, STK3, STK32B, STK33, STK39, STMN2, STMN3, STON2, STOX2, STS, STX8, STXBP5L, SUSD1, SYAP1, SYBU, SYN3, SYNDIG1, SYNE1, SYP, SYT16, SYT4, TANC1, TANK, TBC1D1, TBC1D12, TBC1D4, TBL1X, TCAIM, TCF7L2, TENM1, TENM2, TFRC, THSD7A, TIMP3, TJP1, TLE1, TLE4, TLN2, TMA7, TMED8, TMEFF2, TMEM117, TMEM123, TMEM132B, TMEM132D, TMEM163, TMEM164, TMEM232, TMPO, TMSB10, TMSB4X, TMTC1, TMTC2, TNC, TNFRSF19, TNFRSF21, TNNI3K, TNR, TOX, TPI1, TPM3, TPST1, TRIM9, TRIQK, TRPC5, TRPS1, TSC22D2, TSPO, TTC39C, TTC9B, TTYH1, TUBA1A, TUBA1B, TUBA1C, TUBB, TUBB2A, TUBB3, TUBB4B, TWSG1, TXN, TYW1B, UACA, UBASH3B, UBB, UBC, UBE2E2, UBE2S, UBE3D, UCHL1, UNC5C, UNC79, UPP2, UQCR10, UQCR11, UQCRB, UQCRH, UQCRQ, UST, UTRN, VAMP2, VCL, VDAC1, VEGFA, VEGFB, VIM, VRK1, WASF3, WDR41, WEE1, WSB2, WWC2, WWOX, XKR4, XRCC4, XYLT1, YAP1, YBX1, YES1, YWHAB, ZBTB20, ZC3H12C, ZCCHC2, ZDHHC14, ZDHHC2, ZEB1, ZEB2, ZFHX3, ZFP36L1, ZFPM2, ZGRF1, ZHX2, ZNF331, ZNF385D, ZNF438, ZNF536, ZNF618, ZNRF3
